Paper: PMC8211653
Source: Rummagene, which extracts columns of genes from supplementary tables. Genes are given as human symbols even where the study used another organism, and not in the table's order.

Column: 41467_2021_23463_MOESM4_ESM.xlsx-Sheet2-GeneID
Caption: Supplementary Data 1
Genes (1287): AAK1, ABCE1, ABI1, ABL1, ABL2, ACKR3, ACSL3, ACSL6, ACVR1, ACVR1B, ACVR1C, ACVR2A, ACVR2B, ACVRL1, ADCK1, ADCK2, ADCK5, ADK, ADPGK, AFF3, AGK, AK1, AK2, AK3, AK4, AK5, AK7, AKAP9, AKT1, AKT2, AKT3, ALDH18A1, ALDH2, ALK, ALKBH2, ALKBH3, ALPK1, ALPK2, ALPK3, AMER1, AMHR2, ANAPC4, ANKK1, AP3M1, AP3M2, APC, APEX1, APEX2, APTX, ARAF, ARHGAP26, ARHGEF12, ARID1A, ARID2, ARNT, ASB6, ASB7, ASPSCR1, ASXL1, ATF1, ATM, ATP23, ATR, ATRIP, ATRX, ATXN2, AURKA, AURKB, AURKC, AXIN1, AXL, BAP1, BCKDK, BCL10, BCL11A, BCL2, BCL3, BCL6, BCL7A, BCL9, BCOR, BCR, BIRC3, BLK, BLM, BLNK, BMP2K, BMPR1A, BMPR1B, BMPR2, BMX, BRAF, BRCA1, BRCA2, BRD2, BRD3, BRD4, BRDT, BRIP1, BRSK1, BRSK2, BTAF1, BTK, BUB1, BUB1B, C8orf34, CALM1, CALM2, CALM3, CAMK1, CAMK1D, CAMK1G, CAMK2A, CAMK2B, CAMK2D, CAMK2G, CAMK2N1, CAMK4, CAMKK1, CAMKK2, CAMKV, CAMTA1, CANT1, CARD11, CASK, CBL, CBLB, CBLC, CC2D1A, CC2D1B, CCDC6, CCNB1IP1, CCND1, CCND2, CCND3, CCNE1, CCNH, CCNL1, CD74, CDADC1, CDC42BPA, CDC42BPB, CDC42BPG, CDC7, CDC73, CDH1, CDH11, CDK1, CDK10, CDK11A, CDK11B, CDK12, CDK13, CDK14, CDK15, CDK16, CDK17, CDK18, CDK19, CDK2, CDK20, CDK3, CDK4, CDK5, CDK5R1, CDK5R2, CDK6, CDK7, CDK8, CDK9, CDKL1, CDKL2, CDKL3, CDKL4, CDKL5, CDKN1A, CDKN1B, CDKN1C, CDKN2A, CDKN2B, CDKN2C, CDKN2D, CDX2, CEBPA, CEP43, CERK, CERT1, CETN2, CHAF1A, CHCHD3, CHCHD7, CHEK1, CHEK2, CHERP, CHIC2, CHKA, CHKB, CHN1, CHUK, CIB2, CIC, CILK1, CIT, CKB, CKM, CKMT1B, CKMT2, CKS1B, CKS2, CLK1, CLK2, CLK3, CLK4, CLP1, CLTC, CMPK1, CNBP, CNTRL, COASY, COL1A1, COMMD3, COQ8B, COX6C, CPNE3, CREB1, CREB3L1, CREB3L2, CREBBP, CRIM1, CRKL, CRLF2, CRTC1, CRTC3, CSF1R, CSK, CSNK1A1, CSNK1A1L, CSNK1D, CSNK1E, CSNK1G1, CSNK1G2, CSNK1G3, CSNK2A1, CSNK2A2, CSNK2B, CTNNB1, CYLD, DAPK1, DAPK2, DAPK3, DAXX, DBF4, DCK, DCLK1, DCLK2, DCLK3, DCLRE1A, DCLRE1B, DCLRE1C, DDB1, DDB2, DDIT3, DDR1, DDR2, DDX10, DDX17, DDX21, DDX5, DDX6, DEK, DESI2, DGKA, DGKB, DGKD, DGKG, DGKH, DGKI, DGKK, DGKQ, DGUOK, DHX15, DHX9, DICER1, DLG1, DLG2, DLG3, DLG4, DMC1, DMPK, DNM2, DNMT3A, DSTYK, DTYMK, DUSP21, DUT, DYRK1A, DYRK1B, DYRK2, DYRK3, DYRK4, EBF1, ECPAS, ECT2, ECT2L, EEF2K, EFNA3, EFNA4, EFNA5, EFNB3, EGFR, EIF2AK1, EIF2AK2, EIF2AK3, EIF2AK4, EIF4A2, ELF4, ELK4, ELP1, EME1, EME2, EML4, ENDOV, EP300, EPHA1, EPHA10, EPHA2, EPHA3, EPHA4, EPHA5, EPHA6, EPHA7, EPHA8, EPHB1, EPHB2, EPHB3, EPHB4, EPHB6, EPS15, ERBB2, ERBB3, ERBB4, ERC1, ERCC1, ERCC2, ERCC3, ERCC4, ERCC5, ERCC6, ERCC6L2, ERCC8, ERG, ERICH3, ERN1, ERN2, ETNK1, ETNK2, ETV1, ETV4, ETV5, ETV6, EWSR1, EXD2, EXO1, EXOSC10, EXT1, EXT2, EZH2, EZR, FAAP24, FAN1, FANCA, FANCB, FANCC, FANCD2, FANCE, FANCF, FANCG, FANCI, FANCL, FANCM, FAS, FASN, FASTK, FBXO11, FBXW7, FCHO1, FCSK, FEN1, FER, FES, FEV, FGFR1, FGFR2, FGFR3, FGFR4, FGFRL1, FGR, FH, FHIT, FIGN, FIP1L1, FLCN, FLI1, FLT1, FLT3, FLT4, FN3K, FN3KRP, FNBP1, FOXL2, FOXO1, FOXO3, FOXP1, FRK, FUBP1, FUS, FXN, FYN, GAK, GALK1, GALK2, GAS7, GATA1, GATA3, GCK, GEN1, GK, GK2, GMPS, GNA11, GNAQ, GNAS, GNE, GOLGA5, GOPC, GPC3, GRK1, GRK2, GRK3, GRK4, GRK5, GRK6, GRK7, GSK3A, GSK3B, GTF2H1, GTF2H2, GTF2H3, GTF2H4, GTF2H5, GUCY2C, GUCY2D, GUCY2F, GUK1, H2AX, H3-3A, H4C9, HASPIN, HCK, HEATR5A, HEATR5B, HELB, HELQ, HERC1, HERPUD1, HEY1, HIP1, HIPK1, HIPK2, HIPK3, HIPK4, HK1, HK2, HK3, HLTF, HMGA1, HMGA2, HNF1A, HNRNPA2B1, HOOK3, HOXA11, HOXA13, HOXA9, HOXC11, HOXC13, HOXD11, HOXD13, HRAS, HSP90AA1, HSP90AB1, HSPB8, HUNK, HUS1, HUS1B, HUWE1, IDH1, IDH2, IGF1R, IGF2R, IKBKB, IKBKE, IKBKG, IKZF1, IL2RG, IL6ST, IL7R, ILK, INSR, INSRR, IP6K1, IP6K2, IP6K3, IPMK, IPPK, IRAK1, IRAK2, IRAK3, IRAK4, IRF4, ITK, ITPK1, ITPKA, ITPKB, ITPKC, JAK1, JAK2, JAK3, JAZF1, JUN, KAT6A, KAT6B, KCNH2, KCNH8, KCNJ5, KDM5A, KDM5C, KDM6A, KDR, KHK, KIAA1549, KIF5B, KIT, KLF4, KLF6, KLK2, KMT2C, KMT2D, KRAS, KSR1, KSR2, KTN1, L1CAM, LASP1, LATS1, LATS2, LCK, LHFPL6, LIFR, LIG1, LIG3, LIG4, LIMK1, LIMK2, LMBR1, LMO1, LMTK1, LMTK2, LMTK3, LPP, LRIG3, LRRK1, LRRK2, LTK, LYN, MAD2L2, MAF, MAFB, MAGI1, MAGI2, MAGI3, MAK, MAML2, MAP2K1, MAP2K2, MAP2K3, MAP2K4, MAP2K5, MAP2K6, MAP2K7, MAP3K1, MAP3K10, MAP3K11, MAP3K12, MAP3K13, MAP3K14, MAP3K15, MAP3K19, MAP3K2, MAP3K20, MAP3K3, MAP3K4, MAP3K5, MAP3K6, MAP3K7, MAP3K8, MAP3K9, MAP4K1, MAP4K2, MAP4K3, MAP4K4, MAP4K5, MAPK1, MAPK10, MAPK11, MAPK12, MAPK13, MAPK14, MAPK15, MAPK3, MAPK4, MAPK6, MAPK7, MAPK8, MAPK9, MAPKAPK2, MAPKAPK3, MAPKAPK5, MARK1, MARK2, MARK3, MARK4, MAST1, MAST2, MAST3, MAST4, MASTL, MATK, MAX, MBD4, MCM8, MCM9, MDC1, MDM2, MDM4, MECOM, MED12, MELK, MEN1, MERTK, MET, MGMT, MINK1, MITF, MKNK1, MKNK2, MLH1, MLH3, MLKL, MMS19, MN1, MNAT1, MNX1, MOK, MOS, MPG, MPL, MPLKIP, MPP1, MPP2, MPP3, MRE11, MSH2, MSH3, MSH4, MSH5, MSH6, MSI2, MST1R, MTCP1, MTOR, MUS81, MUSK, MUTYH, MVK, MYB, MYC, MYCL, MYCN, MYLK, MYLK2, MYLK3, MYLK4, MYO3A, MYO3B, N4BP2, N4BP2L1, NABP2, NADK, NAGK, NAXD, NBN, NCBP3, NCOA1, NCOA2, NCOA4, NDRG1, NEIL1, NEIL2, NEIL3, NEK1, NEK10, NEK11, NEK2, NEK3, NEK4, NEK5, NEK6, NEK7, NEK8, NEK9, NF1, NF2, NFE2L2, NFIB, NFKB2, NHEJ1, NIM1K, NIN, NKX2-1, NLK, NME1, NME2, NME3, NME4, NME5, NME6, NME7, NONO, NOTCH1, NOTCH2, NPM1, NPR2, NR4A3, NRAS, NRBP1, NRBP2, NRK, NSD1, NSD2, NSD3, NSUN3, NT5C2, NTHL1, NTRK1, NTRK2, NTRK3, NUAK1, NUAK2, NUCKS1, NUDT1, NUMA1, NUP62, NUTM1, NUTM2A, NXT1, NXT2, OGG1, OMD, OXSR1, P2RY8, PACSIN1, PAFAH1B2, PAK1, PAK2, PAK3, PAK4, PAK5, PAK6, PALB2, PANK1, PANK2, PANK3, PANK4, PAPSS1, PAPSS2, PARP1, PARP2, PASK, PATZ1, PAX3, PAX7, PAX8, PAXIP1, PBK, PBRM1, PCK1, PCK2, PCM1, PCNA, PCSK7, PDCD1LG2, PDGFB, PDGFRA, PDGFRB, PDGFRL, PDIK1L, PDK1, PDK2, PDK3, PDK4, PDPK1, PDXK, PEAK1, PER1, PFKFB1, PFKFB2, PFKFB3, PFKFB4, PFKL, PFKM, PFKP, PGK1, PGK2, PHF6, PHKA1, PHKA2, PHKB, PHKG1, PHKG2, PHOX2B, PI4K2A, PI4K2B, PI4KA, PI4KB, PICALM, PIERCE2, PIF1, PIK3C2A, PIK3C2B, PIK3C2G, PIK3C3, PIK3CA, PIK3CB, PIK3CD, PIK3CG, PIK3R1, PIK3R2, PIK3R3, PIK3R4, PIK3R5, PIKFYVE, PIM1, PIM2, PIM3, PINK1, PIP4K2A, PIP4K2B, PIP4K2C, PIP5K1A, PIP5K1B, PIP5K1C, PIP5KL1, PKDCC, PKIA, PKIB, PKLR, PKM, PKMYT1, PKN1, PKN2, PKN3, PLAG1, PLK1, PLK2, PLK3, PLK4, PML, PMS1, PMS2, PMVK, PNCK, PNKP, POLA1, POLB, POLD1, POLE, POLG, POLH, POLI, POLK, POLL, POLM, POLN, POLQ, POMK, POT1, POU2AF1, POU5F1, PPARG, PPM1D, PPP1R10, PPP2R1A, PRAG1, PRCC, PRDM1, PRDM16, PRF1, PRKAA1, PRKAA2, PRKAB1, PRKAB2, PRKACA, PRKACB, PRKACG, PRKAG1, PRKAG2, PRKAG3, PRKAR1A, PRKAR1B, PRKAR2A, PRKAR2B, PRKCA, PRKCB, PRKCD, PRKCE, PRKCG, PRKCH, PRKCI, PRKCQ, PRKCSH, PRKCZ, PRKD1, PRKD2, PRKD3, PRKDC, PRKG1, PRKG2, PRKX, PRP4K, PRPS1, PRPS1L1, PRPS2, PRRX1, PSIP1, PSKH1, PSKH2, PSTK, PTCH1, PTEN, PTK2, PTK2B, PTK6, PTK7, PTPN11, PXK, RAB3GAP2, RABEP1, RAC1, RAD1, RAD17, RAD18, RAD21, RAD23A, RAD23B, RAD50, RAD51, RAD51B, RAD51C, RAD51D, RAD52, RAD54B, RAD54L, RAD9A, RAF1, RALGDS, RANBP17, RAP1GDS1, RARA, RASEF, RB1, RBBP8, RBKS, RBM15, RDM1, RECQL, RECQL4, RECQL5, REL, RELA, RET, REV1, REV3L, RFC1, RFK, RHOH, RIF1, RIOK1, RIOK2, RIOK3, RIPK1, RIPK2, RIPK3, RIPK4, RMI1, RMI2, RNASEL, RNF43, ROCK1, ROCK2, ROR1, ROR2, ROS1, RPA1, RPA2, RPA3, RPA4, RPL22, RPN1, RPS25, RPS6KA1, RPS6KA2, RPS6KA3, RPS6KA4, RPS6KA5, RPS6KA6, RPS6KB1, RPS6KB2, RPS6KC1, RPS6KL1, RRM2B, RSKR, RTEL1, RUNX1, RYK, SBDS, SBK1, SCYL1, SCYL3, SDC4, SDHAF2, SDHB, SDHC, SDHD, SEC11A, SEC11C, SEC61B, SECISBP2, SETBP1, SETD2, SETMAR, SF3B1, SFPQ, SGK1, SGK2, SGK3, SH2B3, SHLD1, SHLD2, SHPK, SIK1, SIK2, SIK3, SKAP1, SLC34A2, SLC45A3, SLC9D1, SLF1, SLK, SLX1A, SLX4, SMAD4, SMARCA4, SMARCB1, SMARCE1, SMG1, SMO, SMUG1, SNRK, SNX29, SOCS1, SOX2, SPECC1, SPEG, SPHK1, SPHK2, SPO11, SPRTN, SRC, SRGAP3, SRMS, SRP72, SRPK1, SRPK2, SRPK3, SRSF2, SRSF3, SS18, SS18L1, SSX1, SSX2, SSX4, STAT3, STAT5B, STIP1, STK10, STK11, STK16, STK17A, STK17B, STK24, STK25, STK26, STK3, STK31, STK32A, STK32B, STK32C, STK33, STK35, STK36, STK38, STK38L, STK39, STK4, STK40, STKLD1, STRADA, STRADB, STYK1, SUFU, SUN1, SUZ12, SYK, TAB1, TAF1, TAF15, TAF1L, TAL1, TAOK1, TAOK2, TAOK3, TBCK, TBK1, TBL1XR1, TCEA1, TCF12, TCF3, TCF7L2, TCOF1, TDG, TDP1, TDP2, TEC, TEK, TENT5C, TERT, TESK1, TESK2, TET2, TEX14, TFE3, TFEB, TFG, TFRC, TGFBR1, TGFBR2, TGFBR3, THAP5, THNSL1, THRAP3, TIFAB, TJP2, TK2, TLK1, TLK2, TMPO, TMPRSS2, TNFAIP3, TNFRSF14, TNFRSF17, TNIK, TNK1, TNK2, TNKS, TNKS2, TNNI3K, TOP1, TOPBP1, TP53, TP53BP1, TP53RK, TPD52L3, TPK1, TPM3, TPR, TRAF7, TREX1, TREX2, TRIB1, TRIB2, TRIB3, TRIM24, TRIM27, TRIM28, TRIM33, TRIO, TRIP11, TRPM6, TRPM7, TSC1, TSC2, TSHR, TSKS, TSSK1B, TSSK2, TSSK3, TSSK4, TSSK6, TTBK1, TTBK2, TTK, TTL, TTN, TWF1, TWF2, TXNDC9, TYK2, TYRO3, U2AF1, UBE2A, UBE2B, UBE2N, UBE2V2, UBR5, UCK1, UCK2, UCKL1, UHMK1, ULK1, ULK2, ULK3, ULK4, UNG, USP14, USP6, UTP20, VHL, VRK1, VRK2, VRK3, VTI1A, WAS, WDCP, WDR91, WEE1, WHR1, WIF1, WNK1, WNK2, WNK3, WNK4, WRN, WT1, WWTR1, XAB2, XPA, XPC, XRCC1, XRCC2, XRCC3, XRCC4, XRCC5, XRCC6, XYLB, YES1, YWHAE, ZAP70, ZBTB16, ZDHHC13, ZDHHC17, ZDHHC21, ZFR, ZMYM2, ZNF331, ZNF384, ZNF521, ZRSR2
